Paper: PMC3129811
Gene lists read by software from the paper's tables and supplementary files (Rummagene). Names were converted to human gene symbols, whatever the organism studied; row order is not kept.

Column: v1.xml--Unnamed_1
Genes (242): DUSP4, DIDO1, NXT1, KLF9, PAQR8, CXCL8, SLC30A1, FOSL2, SOS1, WTAP, KMT5B, TIPARP, KLF5, TIPE2, DBF4, TMF1, RIT1, EIF4G3, RBM7, LRIF1, PRC1, PURB, METTL13, RC3H2, WIPF1, RNF138, SELENOI, GIMAP5, LARP7, USP15, RNF103, CD69, ZNF326, HIF1A, HSPA1A, ZFAND2A, ABHD13, CD180, ETNK1, YIPF5, NFKBIA, ELK4, SC5D, ARMC8, SDE2, JUND, EXOC8, BTG1, PTP4A1, PLAUR, SKIL, OSM, ID1, HBP1, FEM1B, IL16, GIMAP8, TENT5C, UBE3C, FBXO33, KLF10, XRN1, BCL2A1, IFNGR1, PPP4R3B, MIDN, MORF4L2, THAP2, TNFAIP3, RMI1, PLK3, HBEGF, CDKN1A, KLF11, PHLDA2, ZNF639, YES1, NAPEPLD, TRIB1, ING3, JMJD1C, SP3, PPP1R15A, APBB1IP, CDADC1, ZNF189, CTR9, JOSD1, ANKRD13C, ATF3, SERAC1, TRIM13, C6orf62, RBM33, IPO11, ZNF260, PELI1, ARIH2, DNAJB1, ZBTB21, BTG3, SEC14L1, CD83, ALG13, OSER1, CD24, YTHDC1, SMU1, G0S2, ARRDC4, ARRDC3, DDIT3, ABHD5, SAMD8, PIK3R1, ZNF226, UFM1, BCL10, H3-3B, VEGFA, DUSP5, BAG4, DUSP6, SIK2, TXNL1, BCL3, GIMAP4, ZBTB44, ENC1, ZBTB10, B3GNT7, SOCS2, GNAS, YOD1, RBBP6, FBXO3, DNAJB9, TNFSF14, SBDS, SLC16A6, HSPA13, CCR2, ALMS1, CSRNP1, PI4K2A, TLR10, DUSP8, ZBED4, ITPKB, GIMAP1, WDR37, NLRP3, RHOQ, SON, MXD1, HLA-DPA1, COX4I1, SAMSN1, RGS1, HERPUD2, KLHL7, SOCS3, NECAP1, ERRFI1, CEMIP2, CFL2, SMURF1, STARD4, NAMPT, CYLD, RIPK2, TMEM59, PIGA, PDE4D, CX3CR1, MAFK, NFIL3, KLHL15, SERTAD3, ZBTB24, N4BP2L1, ELL2, BHLHE40, CREM, SLC2A3, SLC16A3, IRS2, GIMAP6, GZF1, GABARAPL1, RBM4B, RAB20, SERTAD2, GCSAML, PFKFB3, WDR20, ATP2C1, TCP11L2, KLHL24, PPP1R16B, RLIM, NAP1L5, TUBB2A, JUN, IREB2, STX11, MGAT4A, TRMT1L, DUSP10, STK4, KBTBD2, ZNF331, PER1, ZC3H12A, POLB, RAD23B, DCAF1, PRKACB, MEF2A, PHC3, SYTL3, PIM3, SLC7A5, JMY, EPC1, DENND2D, PTS, VCPKMT, SCO2, TWF1, PMAIP1, CCDC50, MAFF, NR4A2, MAP4K3, PTGER3, SFPQ, MASTL, CLP1, C9orf72, STK17B, PDE4B

Column: v1.xml-Table_1-Unnamed_1
Genes (20): TNFSF14, MAP4K3, TIPE2, JUN, FOSL2, SOCS3, CD180, CD83, CCR2, VEGFA, CD69, TLR10, TNFAIP3, CCR5, CXCL8, NAMPT, IL16, OSM, SOCS2, CD24
